Gene lists read by software from the paper's tables and supplementary files (Rummagene). Names were converted to human gene symbols, whatever the organism studied; row order is not kept.

Genes (28): AFF2, ANAPC7, BANP, CDK1, CRKL, CRPPA, FBXW7, FLI1, FOXO3, GMDS, HIPK2, KCNQ5, KLHL8, MFN2, MYBL2, NPM1, PAN3, PLXNB2, POLA2, PTEN, PTK2, RNF13, RNF220, SFMBT2, SLC30A7, SMARCC1, VAV2, WDR7
Column: ncrna-08-00050.nxml--Gene_of_Origin
Caption: that N6-methyladenosine (m6A) modification has an important regulatory function for circRNAs in AML [58]. **Table 1**  Updated list of circRNAs involved in AML onset, progression and therapy resistance. Arrows ↑ and ↓ stand for upregulation and downregulation respectivelyPML-RARAMLL-AF9ANAPC7NPM1DLEUAnnexin A2VimentinHIPK2PAN3WDR7SMARCC1MYBL2MFN2GSK3betaFOXO3RNF220SLC30A7RNF13PTK2CDK1CRKLPOLA2ISPDKLHL8FBXW7KCNQ5VAV2FLI-1BANPPLXNB2PTENSFMBT2PVT1AFF2GMDS

Paper: PMC9326527
